Paper: PMC12021081
Source: Rummagene, which extracts columns of genes from supplementary tables. Genes are given as human symbols even where the study used another organism, and not in the table's order.

Column: ADVS-12-2410790-s001.pdf-2-Marker1
Genes (11): PPBP, FCER2, CLEC4C, CD14, NCOR2, CD8A, CD1C, CD4, NCAM1, FCGR3A, CD86

Column: ADVS-12-2410790-s001.pdf-2-Marker2
Genes (13): NRP1, PF4, CCR7, S100A8, PRF1, ITGAX, GZMK, GZMB, IL7R, CD52, NCAM1, HLA-DRA, TCL1A

Column: ADVS-12-2410790-s001.pdf-2-Marker3
Genes (14): IRF4, KIT, GZMB, SELL, ITGAE, IFITM2, CD3D, S100A9, IL18RAP, ITGAX, GP1BA, PRF1, NKG7, TCL1A

Column: ADVS-12-2410790-s001.pdf-2-Marker4
Genes (14): LST1, IL7R, IRF7, TCF7, GNLY, VCAN, ZBTB16, KLRF1, CLEC9A, IFNG, SELL, GP9, XCL1, NKG7

Column: ADVS-12-2410790-s001.pdf-2-Marker5
Genes (15): TCF7L2, LEF1, FCN1, GNLY, FLT3, ITGA2B, CXCR3, NCAM1, IFNG, IL4R, SLC4A10, LILRA4, NKG7, XCL2, TCF7

Column: ADVS-12-2410790-s001.pdf-3-Marker1
Genes (12): CD8B, GNLY, CD1C, FCER2, EOMES, S100A10, CD14, RORC, CDK6, FCGR3A, CCR7, JCHAIN

Column: ADVS-12-2410790-s001.pdf-3-Marker2
Genes (11): NOG, TNFRSF4, PLD4, TCL1A, FCRL2, NKG7, KLRK1, IGLL1, GZMK, ANXA2, S100A8

Column: ADVS-12-2410790-s001.pdf-3-Marker3
Genes (11): GNLY, SYK, S100A9, ITGB1, ITM2C, TYROBP, DNTT, CXCR4, SELL, S100B, CCR6

Column: ADVS-12-2410790-s001.pdf-3-Marker4
Genes (11): VCAN, ALOX5, CRIP2, KLRF1, STMN1, KLRD1, LRRN3, LY6E, LGALS1, CXCR3, AK5

Column: ADVS-12-2410790-s001.pdf-3-Marker5
Genes (12): FCN1, IL4R, GNLY, CCR7, FGR, CD84, TCF7, ANXA2, PASK, S100A4, NPM1, CCL4

Column: ADVS-12-2410790-s002.xlsx-MG-Unnamed_2; ADVS-12-2410790-s002.xlsx-MG-Unnamed_8
Genes (10): CD14, C1QC, S100A12, HLA-DPA1, VCAN, MS4A7, FCGR3A, CDKN1C, C1QA, C1QB

Column: ADVS-12-2410790-s002.xlsx-MG2-Unnamed_2; ADVS-12-2410790-s002.xlsx-MG2-Unnamed_8
Genes (20): CST7, CST3, LTB, CD14, PF4, NKG7, IL7R, PRF1, LYZ, JCHAIN, PPBP, FCN1, TPM2, MS4A1, SERINC5, TSHZ2, MZB1, CD79A, LILRA4, CTSW

Column: ADVS-12-2410790-s002.xlsx-Species2-Human; ADVS-12-2410790-s002.xlsx-Species2-MacaqueF; ADVS-12-2410790-s002.xlsx-Species2-MacaqueM; ADVS-12-2410790-s002.xlsx-Species2-Mouse
Genes (1205): CRADD, LMAN2L, SH3BP5, GPR65, RASSF5, CXCR4, NR4A3, CHSY3, TOP2A, MMP2, LAPTM5, ANXA1, WIF1, FLRT3, PSTPIP1, DOK2, TBCC, NID2, TCHH, HELZ2, FST, ESAM, ACER2, MYOC, GIMAP6, SLC38A11, TSPAN13, RTKN, HAS2, LTB, HMCN1, IER5, NOTCH1, CXCR6, DSC3, PCSK9, PDGFRA, SDC1, GADD45B, IL10RA, TSPAN15, MTA2, CD14, FRMD5, IFIT3, PTGES, PLEKHB1, TGM2, STAC3, IL13RA2, CD52, TMEM243, TTC38, PYGM, MBP, IFI27, EEIG1, GALNT15, CCR1, LRP8, EFS, HILPDA, SPTBN1, ASAP2, MAMDC2, FRAS1, SYTL1, ALCAM, STC1, PCDH1, CHST12, CNTFR, PTPN22, LST1, TRIM14, DNMT3B, KCNK5, PMAIP1, EFR3B, NCALD, PDE4B, SYT11, SOX2, FRMD4A, PLAT, BANP, CCL3, PYCARD, ARHGAP15, GFRA2, TNIK, NTN4, SOCS1, CD74, STXBP1, TOX, SHC4, TMEM71, ARHGEF6, NLGN3, HMOX1, ECE1, B2M, MFSD6, LUM, LSP1, PTGS2, ATP6V1C2, LYST, VGLL3, NBEAL2, DGCR2, DPP4, DENND1C, TCIRG1, TRDN, IRX2, FOXJ1, PLEKHM3, DHCR24, AGAP3, VWC2, TNFAIP3, SEMA3C, COTL1, SPOCK1, SORL1, NPPC, CCR5, CLGN, RIMKLA, WIPF1, MATN4, IL20RB, FOS, EMB, PRIMA1, NR4A2, LMNTD2, FOXO1, ALDH3A1, SLC6A15, CADM3, WAS, PTPN6, ITGA1, TNFRSF18, TSPAN11, ADGRL4, ADH7, CLEC2D, MS4A4A, CEMIP, ACAP1, SRPX, BMP2, CDKN2B, THBS1, CD86, S100A2, CD48, NKG7, GDPD5, EDN3, KIF21B, ISLR, SCN7A, RGMB, CD36, MITF, IRF9, PLCB2, MAP3K1, BCAS1, ARHGAP19, CNP, SCN8A, S100A4, SLAMF1, MFAP5, PGF, PKIB, MRRF, FOLR2, SAMHD1, TLR1, IL1R2, ATP8A1, WARS1, TSPAN1, MATN2, DCN, APOA1, CTSH, SOSTDC1, EPHA4, ARHGAP25, SH2D3C, STMN1, SOX9, PLD4, ACKR4, MISP, ERCC6L, IGSF1, TTYH2, IER3, ICAM2, CCR6, HYAL2, CHGB, EXO1, NCAPH, P2RX7, CRIP2, GATA2, ASPH, BTLA, GJB6, STXBP2, XYLT1, NNMT, PLAU, ATF3, NABP1, CD3G, NIPA1, USP6NL, C1QC, PPP2R2B, C7, TRIM9, SORCS1, CORO2B, NIF3L1, RGS19, PDGFRB, ARL4C, SLC44A2, MGST1, ISG20, FAM167B, SELP, GFRA3, TBX3, GRK6, CARD11, NAT14, PROCR, SEMA3D, ANKRD44, INPP5F, PRSS57, LCN2, CDA, CCK, MYB, PIK3CG, SQLE, EPHA2, TPM3, ATP2A1, ABL2, CST7, LAT, STARD4, SERINC2, JAML, C1QB, SNRK, IFI44L, PMEL, ELOVL2, HS1BP3, RPS6KA1, IFIT2, ABI3, EMP1, IGFBP6, GAB1, HOPX, CHAC1, TTPAL, CASP1, ADGRG6, ACKR1, KCNS3, COL9A2, ELF1, PLEK, SNX18, RASSF4, TMEM140, RASGEF1B, GRIN1, P2RY13, SLA, TRAF3IP3, DNAJB2, STAG3, ANGPTL4, PMP22, FGFR3, GJB2, TENM3, MSR1, EDARADD, TTC39C, IGSF6, C3AR1, ENO3, UPP1, TRPM1, ECM1, LZTR1, CD82, SLC2A3, FERMT3, SULF1, CXCL10, CHML, IL33R, ANGPT2, FCHO1, GLIPR2, MET, TFAP2A, TFAP2C, HHATL, RGCC, SLC43A2, WDR76, BATF, IRF1, GDNF, UCP2, SNCA, IL1RN, PAQR8, MACROD2, GAP43, SYT1, IFIT1, APH1A, THSD7A, KHDRBS3, REL, TNNT1, SMAP2, ANGPTL7, RPH3AL, TSPAN10, EPS8, MZB1, MARCKS, TPM2, COL14A1, FGL2, FYN, CLEC3B, HPGD, BRSK2, TMC8, CD2, ITM2A, PDP1, AQP3, COL3A1, MEX3D, SEL1L3, VCAM1, TPK1, IRF8, DPYSL2, GON4L, NGFR, GMFG, COL4A1, PPFIBP2, SPI1, ADM, RHOH, BTG1, SDK2, CST3, MMP17, ITGBL1, SGCD, SLC35F1, IGFBP3, HAPLN3, GAS2L3, BSPRY, PATL2, F13A1, RCAN1, PLOD2, ERAP1, MPZ, TUBB2B, TNFSF13B, LTC4S, LRRTM4, ARHGAP24, FAM107B, SLITRK5, RSPO3, ACAP3, RPL39L, PTCH2, NPTX2, CCL2, MIA, DES, ERBB4, SFXN1, GRAP2, DDIT4, PLP1, ENTPD2, MAP7D2, EFNA5, LRRC4C, COXFA4L2, CASP7, ADAMTS1, COL16A1, SLC5A3, LCP2, NCKAP1L, OVOL1, KCTD12, FGFBP3, CREB5, PLEKHA7, ABCG2, CDH7, ASIC3, OGN, RGS9, LGI4, LZTS1, KCNMB4, CD83, TRIB3, STK32A, CSGALNACT1, GIMAP8, IKZF1, FMNL1, COL9A1, CIT, PI15, WFDC1, CSF1, NFE2L3, GPR171, HOXD8, SAMD8, PDE7A, LLGL2, CHIT1, PIK3IP1, SNTB1, TMOD2, GREM1, PRKCQ, PRADC1, GCHFR, CAMK1D, CENPM, CTSS, GIMAP4, LGALS3, MMP9, LPAR1, RASGEF1C, ZBTB37, HS3ST1, ITPR1, SERPINF1, VIM, SPOCK2, RNASE1, PRKCB, AQP5, KALRN, CD96, GPR155, ERLN, SLC2A4, TTLL7, PPP1R12A, ELF3, PRIM2, TMEM100, ITGB4, TSLP, CAMK4, COL6A3, JUP, L1CAM, TFAP2B, RBCK1, GPR183, LIMD2, RPS6KA4, CSPG5, CHRDL1, BMP5, PTN, VWA5A, PHACTR1, CRABP1, CUBN, TRIB2, TSC22D4, B3GNT5, MYH11, ST3GAL5, LPXN, EPAS1, SORCS2, MYL9, PTGER4, SLITRK6, ISG15, EXOSC2, IL17RC, EFCC1, PRDM8, ARL5B, SPRY1, PRCP, NEGR1, NHERF1, SH3BP1, ARMC6, VILL, DTX4, TMEM176A, NCF1, COL11A2, IL27RA, GRIK2, ABLIM3, PENK, INSIG1, EDNRB, ASNS, MEGF10, CRYAB, CD27, TGFA, GATA3, PXN, AGT, STARD13, PIK3R6, OSR2, DHRS13, LUZP2, EPS8L1, BGN, NRXN3, ITK, MAG, IFIH1, ARHGAP4, MKI67, LRRTM1, TAGAP, PECAM1, SOX6, SYT13, ARHGEF26, BCL2, PPFIA2, TAMALIN, CFP, CDH1, TUBA1A, H6PD, RPGRIP1, RCVRN, SAMSN1, PRSS36, IGFBP5, SH2D2A, CXXC5, SGK1, THRSP, RUNX3, RHBDF1, WDR83OS, KLF2, CCL5, PPP1R9A, CHD7, TSPAN5, FCER1G, B3GALT5, WFIKKN2, VIT, FN1, DKK2, IL1B, TNNC1, S100A10, RUNX1, CCRL2, DPEP2, MMP12, PCDH17, ID4, CAPN5, SMTN, PRKCA, PRRG4, OPN3, IRF4, LPL, ICOS, TNFAIP6, HAVCR2, ZC3HAV1, PPP1R12C, CERS4, TNFRSF11B, ABCA9, MMRN2, PLAC8, RELN, PSMB8, SERPINH1, ARRB2, STAT4, PLSCR4, CD244, CLDN7, DMKN, MGARP, NOVA1, TNF, HJURP, BACH2, RNASE6, C3, TPST2, SLC34A2, IL7R, DNAJB1, COL1A1, RIGI, USB1, CMTM3, SCN3A, VSTM4, IMP3, FLRT1, TPM1, ARHGEF10, ARHGAP10, THY1, ARAP2, SLC35A2, CD9, PDE2A, ITGB2, CHL1, RERGL, MICALL2, SAMD9L, FLRT2, FAM181B, EREG, ME1, NCF4, QPCT, DCT, VAX2, CLDN5, AIF1L, ITGB8, ARHGAP30, IRAG1, NCAM2, SLFN5, COL5A2, SLAMF7, ATG10, BMP7, MYLK, ST3GAL6, ANK3, CHAD, TMEM154, TNFRSF19, RHOG, PDGFA, SELE, LRRC4, AKNA, CCSER1, PRX, CX3CR1, CSF1R, PSRC1, IL16, LIPC, DAPK2, PLN, PTGIR, PIGO, RGS16, AQP4, EDNRA, BMP3, OTUD1, DNASE1L3, S100A14, COL28A1, EARS2, GPM6A, ITIH5, MATK, SEMA4D, ARL4A, NPDC1, CD28, PRSS23, CCDC3, OLFML3, CDH19, TRIM29, S100A1, TDRKH, CTSW, IL1RAPL1, ITPR3, STRN4, RALGPS2, PADI2, MAL2, CTNNA2, TESC, ART3, KCTD18, AKNAD1, GJA4, CSRP2, PDK4, STK4, COL12A1, SLC44A1, KIFC1, MGLL, KMO, SMPD3, TRIM63, NUDT17, SEMA4B, IQGAP2, POLH, NFATC3, P2RY10, NCAM1, HPSE, TTYH1, SCG2, VCAN, AIM2, TSPAN33, ENPP2, SLC2A5, GALNT3, TASP1, SRGN, CAPG, SLAMF9, PPL, PARP8, AUTS2, LIPA, OSM, POLR2D, NRXN1, GJC2, TFPI2, TMEM209, CCL8, SFRP1, PDE4D, PRDM1, HPDL, GADD45G, VSIG4, CERS3, ADGRD1, SLC9A9, MFGE8, MPPED2, ARHGAP22, TGFBR2, SLITRK2, CASC3, BDNF, NOTCH4, PDGFB, COL18A1, CHRM3, CDC14A, RCSD1, ITPRIPL1, THBS4, ETV1, NOTCH3, HDC, MME, POSTN, PLCG2, ALDH1A1, WFDC2, COL11A1, PLAUR, SEMA3B, TYR, ENHO, PTPRZ1, UBIAD1, PARP12, VWF, PLVAP, SASH3, SIGIRR, KRT14, LDLR, LEPR, KLHL32, ANKRD54, SFRP2, MAFB, SH3BGRL3, TNFAIP8, HSPA12A, ADGRF5, TNFRSF1B, LPAR2, LRRC15, CAMP, GPR34, TFPI, LDB3, PHACTR3, SCG3, GAS7, PLEKHA4, C1QTNF6, EBF1, APOLD1, MTHFD2L, VMO1, EGFL6, SYP, TNNI2, PREX2, CISH, CENPF, MSMO1, SH3GL3, CSK, CD163, PPP1R1B, FAM81A, DPP10, LYSMD2, TTR, SREBF1, NR4A1, NDST3, CD44, SCGB3A1, INAFM1, CHCHD6, PCBP4, FMO2, NGF, SPN, NLRC5, DAB1, CORO1A, TIE1, CTSK, CD84, NEB, TSTD1, DOCK10, IGFBP2, PI16, RAPSN, PRSS35, STAB1, ADAP1, ITGA6, DLL4, CYTL1, LTBP4, SLCO2B1, SNX29, MTSS1, CALCRL, PLXNC1, SPPL3, KIF20B, TNS3, HSPH1, SPARCL1, APOD, ZBTB25, BANK1, TMEM107, AHCYL2, PAG1, MX1, CDH2, ARRDC3, PAX3, GRIN3B, HSPB1, GPR143, NDRG1, FHDC1, SLC4A7, TEF, ANO1, PHLDA2, HERC6, PLTP, CTSC, S100A9, SP140, CENPI, BST2, CXCL1, TREM2, C1QTNF1, CNIH2, ABCA6, MEGF9, BCR, SLC15A3, PLCB4, ARHGEF16, LFNG, XAF1, ZEB2, NLRP3, TNFAIP2, CNN1, DPT, RAPGEF5, MEOX2, PLP2, LMTK1, SV2C, SGIP1, ALOX5AP, PDZD7, IGF1, DKK3, ADAMTS4, LPAR6, DOCK8, P2RY1, RGS2, KLRD1, SLC2A1, KCNE4, SLC26A7, CLDN11, PTAR1, CDH5, DMD, PPM1M, ITGB7, DEPDC7, MLPH, FRMD3, TSEN54, ACTA2, KLF6, ITGA4, ALDH1A3, RNF144B, DLK1, NDC80, NTRK3, HPGDS, CCDC88C, TAC1, PTGDR, TYROBP, GPX3, IL6, POU3F1, CADM2, CITED1, PTPRC, LRRC32, ARHGAP9, SLC4A11, DSP, FBLN1, ST6GAL1, SCARA3, LMO2, CLDN1, MALL, RNF182, ANTXR2, CCND3, B4GALT5, MAP2, ACP5, G0S2, IL18RAP, BLCAP, STEAP4, CD3E, FABP4, MOXD1, COL8A2, HGF, ESRRA, HCST, FIGN, PLLP, EGFLAM, ATP10B, TOX2, S100A6, RASGRP1, NTM, FSCN1, CYTIP, MGP, CKB, MACC1, SH2D1A, MRM1, PCP4, ICAM1, SLC1A3, RSAD2, ARSI, VAV1, CYRIB, PSMB9, MMRN1, KRT7, FADS3, CD93, TNFSF10, COBL, MRC1, NPY, SASH1, UNC93B1, CNTN4, CD69, DIP2A, PIK3R1, TTC16, S1PR1, CTNNAL1, IL1RAP, BAIAP3, VEGFA, GPSM3, CDNF, RGS10, MAL, SLITRK1, PPP1R12B, GADD45A, IL2RG, PDLIM3, NUAK2, IFI35, FGR, TMEM177, SV2B, MEGF6, TXK, SERPINB5, SLC66A1, PTTG1, ITGAL, GATM, CST6, GK, COL5A3, FRAT1, AREG, ADORA2A, ENDOD1, ANKRD37, LYVE1, CTHRC1, SMOC1, MICAL1, TPPP3, TRPV2, DOCK11, OAS3, DEF6, P2RY2, CD3D, SYTL2, DAB2IP, RAB37, FGF7, PDLIM1, SATB1, TMEM41A, FBLN2, PELO, CLU, CD34, GPM6B, INSC, OPTN, AFAP1L2, ADAM23, EZR, ASPN, BIN2, LCP1, LGI3, MCOLN2, APOE, FADS1, EGR2, AOAH, CHMP4C, SCML4, SFRP4, FAM78A, F2R, ACKR3, NRN1, BEST1, EGFL7, TMEM176B, SLC11A1, BAG3, ORAI1, ABRACL, ETS1, ENG, MFAP3L, LY9, CD53, SYNM, NUBPL, DND1, PLXNB3, MS4A7, KCP, KCNJ10, RBP4, TNFSF8, CAPN3, MLIP, BCHE, RGS1, TAGLN, RARRES1, SMARCD2, TPST1, LY96, PREX1, IL1A, RXRG, STK10, ANXA3, FAS, S100B, VAMP8, ENPP3, IL2RB, SLC25A42, PTPN4, DUSP6, CD163L1, LAMA2, MLLT6, NAV2, PODXL, HCLS1, COL1A2, DENND3, C5AR1, PERP, SLC39A10
